Source: Rummagene, which extracts columns of genes from supplementary tables. Genes are given as human symbols even where the study used another organism, and not in the table's order.

Genes (25): AMFR, BBS4, BECN1, BTG3, CA12, CEP43, CTNND2, E2F3, ERBB4, FAM234B, GAMT, GFRA1, IGFBP4, KDM4B, KIF3A, MAPT, MDM2, MED13L, MELK, METRN, NKAIN1, RAMP1, RRM2, SCUBE2, ZNF552
Column: 41467_2020_14286_MOESM13_ESM.xlsx-Supplementary_Data_9-Supplementary_Data_9_Members_of_the_TFAC_pharmaco-genomic_gene_expression_predictor_a
Caption: (T/FAC) chemotherapy, as determined using a pharmacogenomic predictor28 (Fig. 6a, Supplementary Data 8 and **9**)  Supplementary Data 9

Paper: PMC6978319
